Paper: PMC12646006 (part 2 of 2)
Gene lists read by software from the paper's tables and supplementary files (Rummagene). Names were converted to human gene symbols, whatever the organism studied; row order is not kept.

Column: jvi.01535-25-s0002.pdf-25-NAA25
Genes (119): NDUFB6 NDUFS8 NAA40 NCOR2 NDUFS4 NCAPG NAA35 NANP NDUFS2 NABP2 NDUFA10 NDUFC1 NEDD4 NAT10 NBR1 NDUFAF7 MT-ND3 NCOA6 NDUFS6 NEDD4L NCSTN NDUFA7 NCOA3 NUCLEOLIN NAGA NAGLU NDUFAF4 NACA NDUFAF3 NDUFB4 NDUFB5 NDUFS5 NDFIP1 NDRG3 NDUFS1 MT-ND1 NDUFB8 NCAPG2 NDUFB11 NDUFS3 NDUFC2 NAPRT NDUFB7 NEDD8-MDP1 NAF1 NAB1 COXFA4 NAPG NDUFAF1 NASP NDUFB1 RAB34 NANS NCAPH NCK1 NAE1 NECAP1 NDUFA2 NCAPD2 NDUFV2 MT-ND2 NACC1 NCS1 NAP1L1 NDUFA5 NBEAL2 MT-ND5 NDC80 NDRG1 NDUFA9 NBAS NCBP2 NCKIPSD NDUFA6 NDUFV3 ICE2 NCLN NDUFAF2 NAA50 NCEH1 NCKAP1 NDUFA3 NAA30 NDUFA13 NCOA5 NDE1 NAMPT MT-ND4 NBN NEDD8 NEDD1 NDUFB10 NAV1 NCDN NARS1 NCOR1 NDUFAB1 NCBP1 NARS2 NDUFA8 NEFH NDUFV1 NDUFB9 NAA38 NADK2 NDFIP2 NDUFA12 NAGS NAP1L4 NDUFAF6 NCAPH2 NDUFB3 NCAPD3 NCOA7 NAPA NECAP2 MT-ND6 NAGK NDUFS7

Column: jvi.01535-25-s0002.pdf-26-NEK7
Genes (118): NR2F2 NGDN NOP14 NQO2 NOL10 NPRL2 NSMAF NT5C2 NOP56 NME7 NIPSNAP1 NT5C NTPCR NFKB1 NOP2 NR2C2AP NFYB NSL1 NMRAL1 NOL12 NOSIP NFXL1 NRDE2 NFIC NIF3L1 NGRN NME1-NME2 NF2 NFKBIB NRF1 NSDHL NHLRC2 NIPSNAP3A NOL7 NTHL1 NPTN NT5C1B-RDH14 NRBP1 NOLC1 NPLOC4 NFYA NMD3 NSFL1C NOB1 NEU1 NPC2 NKRF NME3 NME1 NT5DC1 NTMT1 NFS1 NONO NSA2 NOL3 NMT1 NOL6 NEMF NLN NOP16 NFAT5 NPM3 NFU1 NF1 NSUN5 NIT1 NOC2L NOL11 NIPBL NOS1AP NRM NOM1 NT5E NPEPL1 NISCH NRAS NIP7 NOA1 NFRKB NHP2 NFX1 NSMCE2 SNU13 NNT NOP9 NELFB NT5C3A NR3C1 NMI NFYC NOL8 NPM1 NNMT NIT2 NRDC NOC4L NFATC2IP NEK9 NOP58 NELFCD NOP10 NPEPPS NOL9 NENF NQO1 NOMO2 NFKB2 NSUN2 NOTCH2 NLE1 NKTR NSRP1 NPC1 NES NOC3L NT5DC2 NSUN4 NSF

Column: jvi.01535-25-s0002.pdf-27-NUB1
Genes (118): OASL NUP210 OXA1L OPA1 NUCB1 NVL NUMA1 NUBP2 OVCA2 NUP42 PAFAH1B3 NUDCD2 NUP37 OSGEP NUP62 OPTN NUDT5 NUP133 OXCT1 NUP155 PAGE1 OSBPL2 OS9 OCRL PAIP2 PAFAH1B2 ORMDL2 PADI1 NUFIP2 NUMB NUDT9 OAT OSTF1 OR1M1 PA2G4 P4HA2 PABPC1 NUTF2 NUDCD3 P4HTM NUDT16 OSBPL9 OGT PACSIN3 OGFOD1 OGFR OXSR1 NUSAP1 PAIP1 OSGEPL1 NXF1 OPA3 OSTC ORMDL1 OCIAD2 NUP205 OXNAD1 PAFAH1B1 NUCKS1 NUCB2 ORMDL3 OTUD5 OSBPL1A NUF2 NUP43 NUDT15 OLA1 NUDC OSBPL3 ORC5 ORC4 OTUD7B PABPC4 NXT1 OARD1 PAK1IP1 PACSIN2 NUP153 NUDT19 NUDT21 NUMBL ORC2 NUP54 NUP85 PAICS OTUB1 ORC3 OCIAD1 OGDH OSBP NUP188 PAF1 NUP160 OSBPL11 PAAF1 NUP93 OTUD4 OAS3 NUDCD1 NUBP1 NUP107 NUDT2 NUDT1 NUP58 OXR1 NUP214 NUP88 PABPN1 NUP50 OSBPL10 NUP35 P4HA1 NUP98 OTUD6B OSBPL8 PACS1 OXSM P4HB

Column: jvi.01535-25-s0002.pdf-28-PAK2
Genes (114): PARD3 PAK4 PDE3A PDXK PES1 PEX14 PDCD4 PDLIM2 PARP9 PDS5A PBRM1 PATL1 PCM1 PDLIM1 PCBP2 PFDN6 PCSK9 PDCD5 PANK4 PDAP1 PDCD11 PAWR PDCD2L PDS5B PBXIP1 PARP14 PANX1 PCBP1 PANK2 PEBP1 PDCD2 PCNP PEX26 PEPD PCBD1 PCNA PARP1 PDLIM7 PFDN4 PEX1 PARN PDPK1 PDHB PDCD6 PCK2 PDRG1 PCYT2 PARP2 PAXIP1 PDZD11 PELP1 PCID2 PEA15 PCNT PDHA1 PARK7 PEX16 PAPSS2 PDSS1 PDPR PDIA5 PDXDC1 PC PDCL3 PALM2AKAP2 PDHX PARVB PARP12 PDIA6 PFKL PEX3 PDE3B PCF11 PFDN2 PFAS PARP4 PFDN1 PCCA PCGF6 PERP PDK1 PEX5 PDIA3 PDIA4 PEG10 PEX19 PBK PEF1 PEX6 PEX13 PARVA PDLIM5 PDCD10 PDE12 PDCL PAXBP1 PFKFB2 PAPSS1 PELO PARG PEAK1 PCYOX1 PFKM PCYT1A PCMT1 PCCB PDGFD PAPOLA PDCD6IP PFDN5 PDXP PDE6D PDE4D PALLD

Column: jvi.01535-25-s0002.pdf-29-PFKP
Genes (115): PIP PI4KB PIN4 PHKA1 PIP4K2C PLOD1 PLEC PLS3 PHB1 PHF10 PLCL2 PKN1 PINX1 PHKA2 PHLDA2 PHACTR4 PIP5K1A PIAS4 PIN1 PFN1 PHLDB1 PHF14 PHGDH PKN2 PLCH1 PGGT1B PLOD2 PMVK PHB2 PIK3R4 PIK3C2A PGAM5 PHF21A PLXND1 PIGO PHF6 PLCB3 PGRMC1 PICALM PI4KA PGLS PITRM1 PHPT1 PLEK2 PLA2G4A PHF8 PLEKHA2 PLBD2 PGK1 PLCG1 PLAA PLXNB2 PIEZO1 PHLPP1 PIAS1 PKP4 PIGT PLIN2 PGPEP1 PGM3 BLOC1S6 PGP PHKG2 PHF3 PM20D2 PGM1 PFN2 PLRG1 PGD PLAAT3 PIGS PIGK PHF23 PHIP PKP1 PMM2 PHC2 PIGU PIH1D1 PKP2 PITHD1 PLEKHF1 PLCD3 PHLDB2 PKNOX1 PITPNM1 PLS1 PHF5A PMPCA PKM PHKB PIP4K2A PLEKHA6 PKN3 PMPCB PML PIR PKP3 PLK1 PIP4K2B PGRMC2 PKMYT1 PITPNB PLIN3 PITPNA PI4K2A PGM2 PGAM1 PMS2 PLEKHA1 PHAX PLAUR PIK3C3 PLD3 PLOD3

Column: jvi.01535-25-s0002.pdf-30-PNISR
Genes (117): PPIA PNN PODXL POLR1B POLR1A PPP2R5D POLD3 PPA2 POM121C PPIC POMP PPIF PPM1B PNO1 PPME1 PPP1R14B PPP1R10 PPIL4 POLA1 POLR2K PPM1G PPA1 POLR2A PPP2R1B PPM1H POLR1D PPIP5K2 PPP1R8 PPAN-P2RY11 PNP POM121 POLRMT POLE4 PPHLN1 POLE2 POLR2E POP4 POLR2F PNPT1 PPP1R3D PNPO POLG2 PNPLA7 PPP2CA POLDIP2 POLD2 PPL PPCDC POLR1E PPIG PPFIBP1 PTPA POR POLR2I PPP1R12A POLG POLR2L PPP1CA POLR3D PPP1R9B PPIL3 PPP1R13L POLE POLA2 POLR3A PPIB POFUT1 POU2F1 PPDPF POLR2D PPP1CB PPIP5K1 PNKP PPP1R7 PPP2R2D PNPLA6 PPIH PPP1R11 PON2 PODXL2 PPM1A POLR1C PPID PLPP2 POGLUT1 PPIL2 POGK POLR2H PPM1F PPP1R2 PPP2R5A PPFIA1 PLPP1 POP7 PPIE POLR3B PPCS POGZ POP1 PPIL1 PPOX POLR2B POLD1 PPP2R2A PNKD POLDIP3 POLR2J PPP1R18 PNPLA2 POLR2G POLR2M PPAT POLR2C PPP2R1A POLE3 PPP1CC PPP2R5C

Column: jvi.01535-25-s0002.pdf-31-PPP2R5E
Genes (118): PRMT5 PSMD13 PSAP PSMB1 PRNP PRPF4 PSMA7 PSMD4 PRPS2 PRMT3 PRDX1 PSEN1 PSMB5 PRKDC PRPSAP1 PRPF38A PLPBP PRMT9 PSMB6 PRRC2B PRDX5 PRP4K PSMD2 PRDX3 PPP6C PRDX4 PRMT1 PRKACA PRIM2 PQBP1 PRSS21 PROCR PRKCI PRKACB PSMD1 PRSS56 PRPF19 PRPF8 PRRC2A PSMA2 PRSS2 PRKAR1A PRPSAP2 PPP6R3 PRKCSH PRKAG1 PPT1 PSMD5 PPP6R1 PRPF3 PSMB2 CAVIN3 PPT2 PREPL PSMD6 PSMB4 PRKCB PRPF31 PRUNE1 PSMC4 PPWD1 PSMA4 PPP3R1 PSEN2 PRIM1 PSMB8 PSAT1 PRAF2 PRRC2C PROS1 PSMA1 PSMD3 PSMB7 PSMC6 PSMC2 PPP6R2 PRSS3 PRDX6 PRKAR1B PSMA6 PSCA PRKRA PRR12 PRCC PPP5C PRKAR2A PPP3CA PPP4R1 PREB PSMC1 PPP4C PRMT7 PSMD12 PSMA3 PRR3 PREP PSMC3 PRTFDC1 PRRC1 PSIP1 PRPS1 PSMA5 PRKAA1 PSMC5 PSMD11 PRDX2 PSMB3 PSMD10 PRCP PRPF6 PRC1 PRKCD PPP4R2 PRKAB1 PRPF39 PRPF38B PRPF40A PSMD14

Column: jvi.01535-25-s0002.pdf-32-PSMD7
Genes (114): PSMG1 RAB35 RAB11A HACD2 PTDSS1 PURB PSMD8 PTPN1 RAB8A PTBP3 PTCD3 RAB32 PTBP1 PTER PUM2 RAB1B PYCR2 PSPC1 RAB12 PTPMT1 PTPN2 PTP4A2 PTMA PYGO2 PTMS RAB3GAP2 PSMG4 PUM1 RAB27A PUS7L PTGS1 PYCR1 NECTIN2 PTRH2 QTRT1 PSME1 RAB22A QPCTL QDPR PSPH PTTG1IP RAB3A QSOX2 PXN RAB2A PUS3 PTPN23 RAB14 R3HDM4 PWP1 PYROXD1 PTPRJ RAB5B PSMG3 QPRT PTGES3 PTPRS PTPN9 PYGB PTRHD1 RAB5C RAB5A PTP4A1 RAB3GAP1 RAB34 PSME3 PYGL PSME4 HACD3 RAB11FIP5 QKI RAB7A RAB23 PTPN11 PTBP2 PTGR1 QTRT2 PTGES3L-AARSD1 PTPN12 PYCR3 RAB10 RAB1A RAB27B QRICH1 PTS PSME2 PSMD9 PSMF1 PUS7 RAB31 PUF60 RAB4A PUS1 PURA PTPRF PTRH1 PTGES2 QSER1 RAB11FIP1 RAB18 RAB8B PTGES PTGFRN PWP2 RAB9A PSMG2 PTK2 RAB21 RAB11B RAB6A RAB13 CAVIN1 PVR PTGR2

Column: jvi.01535-25-s0002.pdf-33-RABEP1
Genes (117): RBMS2 RCN1 RAD9A RAD18 RBM5 RBX1 RBMS1 RALA RDX RBPJL REEP6 RBMX RBM6 RAC1 RBM4B RAD23A RCCD1 RALGAPA1 RAE1 NELFE RCN2 RANBP1 RBM7 RAP1B RALY RBM39 RABGGTA RANBP3 RANGAP1 RBM14 RBM19 RFC2 RCL1 RBM4 RAC2 RAD50 RBM47 RABGEF1 RDH13 RAI1 RABEPK RBBP5 RBM12B RBBP6 RABEP2 RBM12 RABIF RBM27 RABGAP1 RCC1 RARS1 RAD21 REEP3 RANGRF RBM34 RAF1 RAP1A RELA RAVER1 RBM45 RANBP9 RFC3 RBM28 RAD1 RALB RCOR3 RANBP6 REEP5 RBM3 RBKS RBPJ REXO2 RBM42 RECQL RDH14 RASAL2 RBM10 RAPH1 RANBP2 RBM15 RABGGTB RAP2C RFC1 RAPGEF6 RAP2B RETSAT RCE1 RACGAP1 RCOR1 RBM26 RAD23B RCC2 RABGAP1L RABL3 RB1 RDH11 RBM25 RASA1 RBFOX2 REEP4 REXO4 RALGAPB RAN RAD54L2 RBBP4 REPIN1 RAD51 RBBP7 RAI14 RAP1GDS1 REPS1 RBM17 RAD54B RBMXL1 RBM33 RBM22 RER1

Column: jvi.01535-25-s0002.pdf-34-RFC4
Genes (119): RNF40 RNF167 RGS10 RNF113A RPL14 RNGTT RPL26 RIPK1 RINT1 RPL3 RNF103-CHMP3 RGPD8 RPL4 RP2 RPL24 RPL30 RNPEP MRM3 RNF7 RPL39 RPL35A RILPL1 RFXAP RFX5 RPL13 RPL18 RNF126 RPA2 ROCK2 RPL18A RMDN3 RNF14 RNF181 RPL38 RING1 RLIM RPE RIOK3 RILP RPL21 RPIA RPL10A RNF169 RNASEH2A RPL36AL ROMO1 RNPS1 RPL36A-HNRNPH2 RPL37 RFX1 RPF2 RHOC RNMT RHBDF2 RNF2 ROCK1 RNF13 RPL11 RPL29 RNF214 ROBO2 RNH1 RICTOR RPL31 RPAP3 RPL23A RNF20 RPL23 RNASEH2B RFT1 RPL34 RNF121 RHOA RNF213 RPL12 RMDN1 RNF25 RPL36 RPL32 RNASEH2C RPAP2 RNF114 RPL19 RHOT2 RHOT1 RIN1 RPA3 RNF5 RIC8A RHOG RPF1 RPL15 RHEB ROBO1 RPL37A RPL28 RFTN1 RNASEH1 RPL27 RPL27A RFK RPL13A RNF123 RIF1 RIOK2 RNF168 RPL22 RHOF RFC5 RPL10 RPA1 RHPN2 RIOK1 RND3 RHOB RPL35 RMND5A RPAP1 RPL17-C18orf32

Column: jvi.01535-25-s0002.pdf-35-RPL5
Genes (118): RPN1 RRBP1 RPS23 RPS28 RPS3A RPS6KA1 RSL24D1 RSU1 RPP38 RPRD1B RPSA RREB1 RPS6KB1 RPP40 RPS27 RPS18 RPS19 RUFY1 RPN2 RPL9 RPLP2 RRP1B RPS4X RPP14 RRP36 RPS12 S100A6 RTN4IP1 RPS17 RRAGC RPS8 RPS6KA3 S100A11 RWDD1 RPS21 RPS27L RSL1D1 RPS7 RPLP1 RPS6KA4 RTN4 RPS27A S100P RSRC1 RPS6KA5 RPL6 RPS10-NUDT3 RSRC2 RPS19BP1 S100A9 RPS6KB2 CNOT9 RPL7A RPS2 RRP9 RPS13 RPS29 RPS14 RPS16 RTKN RUVBL1 RTF2 S100A13 SAC3D1 RTN3 S100A2 S100A14 RPUSD2 RYBP RPUSD4 RSF1 RWDD2B RPS25 RRP7A RPUSD3 RXRB RPS15A RRP15 RRP8 RPS3 RPS15 RPL8 RPS9 RTCA SAAL1 RRS1 RUSC1 RPLP0 RRP1 RRP12 RPS10 RRAS2 RPTOR RPRD1A RWDD4 RPS6 RTCB RSBN1 RPL7L1 RPP30 RRAGA RPP25 S100A4 RRM1 RRM2 RRM2B RTF1 RPS5 S100A16 RRN3 S100A10 RPS26 RPS11 RPRD2 RPS20 RUVBL2 RPL7 RPS24

Column: jvi.01535-25-s0002.pdf-36-SACM1L
Genes (114): SENP6 SF3B4 SAMD1 SCOC SDAD1 SCPEP1 SDHB SF3B2 SCAMP2 SETD3 SEC24D SEC63 SELENOT ENTR1 SEC24A SARS2 SBNO1 SDHA SCD SELENBP1 SAP18 SCYL2 SDC1 SETD2 SEC22B SETDB1 SEC24B SERBP1 SAE1 SF3B6 SERPINB12 SERPINB1 SEC23IP SDF4 SCAF1 SEC23A SF1 SCAMP4 SF3A3 SAMD4B SCAMP3 SENP1 SERPINH1 SAR1B SCML2 SELENOO SDE2 SF3B5 COA7 SEC61A1 SAMHD1 SDHAF2 SAMD9 SDF2L1 SAP130 SEC14L1 SCO1 SERPINB5 SAPCD2 SEC16A SEC13 SCARB2 SART3 SDHAF1 SEC24C SEL1L SF3A1 SETD7 SCAMP1 SDHD SAFB2 SEC61G SFN SCCPDH SAP30BP SCFD1 SEC22A SEC23B SERPINB6 SEC11A SCP2 SF3B3 SBSN SEC61B SBDS SCRN2 SAFB SCARB1 SBF1 SENP3 SEH1L SETMAR SF3A2 SERPINB8 SAR1A SARNP SDHC SCRIB SAMM50 SEC31A SASS6 SESTD1 SDCBP SART1 SCAF4 SCAF11 SEPHS1 SCFD2 SCAF8 SCYL1 SET SCO2 SERPINB9 SF3B1

Column: jvi.01535-25-s0002.pdf-37-SFPQ
Genes (117): SLC38A5 SHOC2 MTREX SLC12A6 SGPP1 SLC3A2 SH3GL1 SLC41A3 SLC48A1 SFXN2 SIL1 SLC38A1 SLC30A1 SLC12A4 SH3GLB1 SLC25A1 NHERF2 SFSWAP SLC25A22 SIN3A SLC38A2 SLC25A35 SLC35C1 SKIC2 SLC25A6 SHMT2 SLC35F2 SIPA1L1 SH2D4A SLC5A3 SLC39A8 SKA3 SLC25A10 SLC7A6 SHKBP1 SIGMAR1 SIRT1 SLC25A15 SLC25A4 SLC7A11 SLC16A6 SLC25A3 SLC44A1 SLC27A2 SLC39A14 SIRT2 SIPA1L3 SLC26A6 SH3KBP1 SLC35F6 SLC27A4 SLC12A2 SLC4A7 SLC5A6 SLC16A1 SLC39A7 SLAIN2 SLC35E1 SLC43A3 SHCBP1 SLC25A17 SLC25A24 SH3GLB2 SLBP SFXN3 SLC19A1 SLC25A5 SLC25A12 SLC25A40 SHMT1 SLC1A5 SLC25A46 SLC39A10 SLC16A7 SKP1 SLC25A13 SLC33A1 SIDT2 SLC25A32 SLC2A1 SLC25A26 SLC30A7 SGPL1 SGTA SHC1 SLC39A6 SLC2A3 SHPK SLC2A14 SLC46A1 SGSH SLC1A3 SLC25A20 SLC29A1 SH3BGRL3 SKA1 SIPA1 SFT2D2 SFXN1 SLC35A2 SLC39A1 SLC35B2 SLC4A2 SKP2 SLC20A1 SLC6A6 SLC35B1 SLC25A19 SLC4A1AP SLC7A5 SLC6A9 SFXN4 SLC25A11 SLC16A3 NHERF1 SLC7A1 SH3BGRL

Column: jvi.01535-25-s0002.pdf-38-SLCO4A1
Genes (116): SPCS2 SMDT1 SNRPA1 SMYD3 SPAG7 SMC2 SPG21 SORBS3 SMARCAD1 SPECC1L SOD2 MIEF2 SMU1 PPP4R3B SNX9 SMARCC2 SNRPD3 SLFN5 UQCC5 SPEN SMG1 SNAP29 SPAG5 SPCS1 SPECC1 AFG2A SMIM11 SNX18 SPAG1 SNAP23 SNRNP40 SMARCA1 PPP4R3A SNX12 SP100 SMAP2 SMC4 SNRPG SPART SMARCE1 SNRPC SNX1 SLIRP SNX27 SPAG9 SNRPN SMG9 SLU7 SPC24 SMS SOD1 SMAD4 SMIM13 SNRPB2 SNRPE SNW1 SMARCD1 SPC25 SNX6 MTCL1 SMAD2 SMPDL3B SP1 SMYD4 SMIM20 SMC1A SMC3 SNX4 SMG6 SLK SPDL1 SMG5 SMARCA5 SMG8 SPATS2 SMARCD2 SMARCC1 SNX3 SPHK1 SMARCB1 SNX5 SNTB2 SNRPF SMN1 SMNDC1 SMAP1 SNRPA SOWAHC SPAST SMPD4 SNIP1 SNX2 SORD CAPN15 SNCG SNRPD2 SNRPD1 SNAPIN SNX8 SPATS2L SNRNP70 SMCHD1 SNF8 SMARCA4 SNX17 SOAT1 SNUPN SNRNP200 SMYD5 AFG2B SLTM SMG7 SND1 SNX15 SMYD2 SPCS3

Column: jvi.01535-25-s0002.pdf-39-SPIN1
Genes (112): STX8 SSR1 STAMBPL1 STAT5B SPRYD7 STOML2 STMN1 SSBP4 STAT6 STRIP1 SRXN1 SQOR SRSF11 SRRM2 SRSF8 STRN3 SRSF5 STX16 STK4 SPTBN1 STX12 STAT5A SPTAN1 STT3A SRFBP1 STRAP SRSF1 SSR2 SRRT SQLE STEAP4 STAM STK3 STAT1 ST6GALNAC4 STRBP SSR4 STIM2 STK24 SPTLC2 SRM SPRYD4 STX5 SSRP1 SRP68 SS18 SRSF4 STBD1 STK10 SRSF7 SS18L2 STX7 SSR3 SSBP1 STRN4 STK38 SRPRB STAT3 SRSF6 STX10 SREK1 STAM2 SSH3 SRP72 SRSF9 STT3B STIM1 SRGAP1 SRP54 STIP1 SPTLC1 SRSF10 SPNS1 SRPK2 STX6 SRSF2 SRPK1 STAU2 STAMBP SSU72 SRCAP SRRM1 STRN SPR STAU1 STAG1 SRP19 STX18 SSB STEAP3 STX4 SRI STOM SPPL2A SPTBN2 STXBP1 STK39 STAG2 SRP9 SRSF3 STUB1 SRPRA ST13 SSNA1 SRBD1 SQSTM1 SRA1 STAT2 SRP14 SRR ZNRD2 ITPRID2

Column: jvi.01535-25-s0002.pdf-40-STXBP2
Genes (114): TAF6 SZRD1 SURF4 TAOK1 TARDBP SVIL SYNGR2 TBL3 SWAP70 SUPT6H TBCD SURF6 TACO1 TAGLN TAF4 TAX1BP3 TBC1D25 FASTKD4 TCOF1 SYNE2 SYMPK TARBP2 TBC1D4 TCERG1 TBL2 TARS2 SUMF1 SYNJ2BP-COX16 TADA1 SUZ12 SUPT4H1 TARBP1 STXBP5 TBC1D13 SYVN1 SUMO3 TAF9 SUB1 TCIRG1 TAF8 TCF25 TBL1X TBC1D22A TBCC TAF7 TCEA1 TBK1 SUPT7L TBC1D2B SURF1 ELOC SYBU TAPBP TATDN1 SYF2 TBC1D5 SUN1 STXBP4 TAB3 SURF2 TBCE TCEAL1 SUGP1 TATDN3 SUGT1 TACC3 TANC1 TAB1 ELOA TBCB TAP2 SYNRG TACC2 TAMM41 TBC1D10B TBC1D2 TBCA TAF6L TCF20 SYNE1 TACC1 TCEAL4 SUN2 TBL1XR1 SUCLG2 ELOB SUPT3H TALDO1 SUDS3 SUPT16H SUMF2 TAGLN2 TAF5L TBC1D23 SYTL4 TAF15 SUPV3L1 SYAP1 TAP1 TAX1BP1 SUPT5H SUCLG1 TARS1 SYPL1 SUGP2 TAF10 SUMO1 SYNCRIP TBC1D9B TBC1D15 SUCLA2 STXBP3 TAOK3 TAPT1

Column: jvi.01535-25-s0002.pdf-41-TCP1
Genes (118): TIMM10 TJAP1 THOC5 TGM3 TGM2 STING1 THOC2 TFDP1 TERF2 THRAP3 TK1 TGS1 TMA16 TMEM165 TCP11L1 TECR TMEM161A TFAP2A TMEM126A TMED2 TMEM120A TGFB1 TEX10 TFG TIAL1 TIMM23 TLL1 TEX30 TEAD2 TM9SF2 TMED7-TICAM2 TES THADA TIMM50 THOC6 TIA1 TFRC TMEM209 TELO2 TMED5 TIMM17A TM4SF1 TMEM160 TMEM106C THNSL1 TIMM8A TLN1 TIMELESS TIMM8B TMEM11 TMEM126B THYN1 TIPRL THTPA TFAM THEM4 TDRD7 THOP1 TFB2M TDP2 THG1L TMEM147 TANGO6 TGFB1I1 THOC7 THEM6 TLCD1 TFPT TDP1 TLE3 THOC3 PEDS1-UBE2V1 TM9SF3 TMED4 TMEM205 TFAP4 TIMM17B TFIP11 TGFBRAP1 TEFM TMED10 TMEM14C TDRD3 TIMM13 TMEM208 TJP1 TMEM167A TMEM106B TKT TMEM14B TIMMDC1 TMBIM6 THUMPD3 TMCO1 TIMM22 TMED8 TM9SF4 THOC1 THUMPD1 TEX264 CEMIP2 TMEM164 TMEM115 TFCP2 TMEM192 TMEM201 TM7SF3 TMEM109 TLK1 TERF2IP TMEM214 TIMM44 TFB1M TJP2 TIMM9 TMED9 TMED1 TM9SF1

Column: jvi.01535-25-s0002.pdf-42-TMEM223
Genes (115): TRAPPC5 TMEM230 TPRKB TONSL TPD52L2 TMEM245 TRAPPC11 TRA2B TOR1AIP1 TOMM34 TOMM6 TMX3 TRAPPC2L TPI1 TMEM87A TMX1 NDC1 TMTC3 TMSB10 TOM1L1 TRAPPC3 TMEM65 TOMM5 TOLLIP TNPO3 TOR1A TRIM25 TPD52 TOX TMF1 TPX2 TOMM70 TPMT TMEM259 TMEM70 TOP1 TPR TRAPPC6B TNFRSF10A TNFAIP8 TMSB4X TPP1 TP53BP2 TOR1B TP53RK TPBG TMEM33 TRAPPC4 TRABD TMEM256 TRAP1 TRA2A TMEM9 TMEM97 TPM2 TNFAIP2 TMEM43 TPP2 CNOT12 TP53I3 TRIM29 TRIM21 TRIM24 TNS3 TRIM28 TMX4 TPD52L1 PIP4P1 TP53BP1 TPT1 TOM1 TOPBP1 TOMM20 CDC50A TRIM11 TMPPE TOR1AIP2 TNIP2 TNPO2 TMPRSS13 TRAPPC1 TRAFD1 TMX2 TNPO1 TOP3A TRAF4 TRIM27 TMEM237 TMPO TPM4 TMEM50A TOX4 TOP3B TRIM26 TNS1 TOR3A TPM1 TMEM258 TOP2B TRAM1 TOMM40 TOM1L2 TMOD3 TRIAP1 TMUB2 TOP2A TRAPPC2 TNRC6B TOMM22 TOE1 TRAF2 TPCN1 TPM3 TRIM16 TMEM41A

Column: jvi.01535-25-s0002.pdf-43-TRIM33
Genes (118): TUBGCP4 TRIM56 UBA3 TUBA4A TTC27 TUFM TRIP4 TTC33 TWF2 TRNT1 TRPC4AP TXNRD2 TSPYL1 U2SURP UACA TTLL12 TXNDC9 TRPT1 TUBGCP2 TSSC4 TUBGCP3 POLR1F TRUB1 TSN TTC39C TUBG1 TTC4 TRMT10A UAP1L1 TUBB4B TRIM38 TSC2 TYSND1 TUBB6 TRIP13 TSG101 TTC1 TSNAX TRMT10C TTI2 TYMS UBA2 GFUS TSC22D4 TRIP10 TXNL4A TXNDC12 RO60 TRMU TRMT5 TRMT61A EIPR1 TXNDC17 TWF1 TTK TTC28 TRMT2A TRIP11 TST TRIP6 UBA5 TRIO TSEN54 UBA6 TSFM SKIC3 U2AF1 TUBB4A TUBA1C TXLNG TSC22D1 TSPAN4 TUBB TSR1 TSC22D2 UAP1 TTN TUBB3 TXNIP TRMT112 TRIM33 TYW3 TUSC2 UBA1 TUBB2A TTC38 TTC9C TTF2 TRMT6 TYMP TSPAN6 TXN2 TRMT1L TTI1 TTC7A TXNDC15 TUBGCP5 TRRAP TRMT11 TSR2 TRMT1 TRIM47 TSEN34 TXLNA TRIP12 TSPO TRIM65 TVP23C TXNL1 TTYH3 TXNDC5 TXN TSEN2 U2AF2 TUBAL3 TTC5 TXNRD1 TSEN15

Column: jvi.01535-25-s0002.pdf-44-UBAC1
Genes (114): UHRF2 UQCC1 UFSP2 UBE2K URB2 UCK2 USP15 UBXN8 UBE3C USP11 UROD UBE2T UBE2D3 UNG UBE2O UBE3A URB1 UBQLN4 USP19 UQCRQ UBE2I USP24 UGGT1 UBQLN1 UGDH USP13 UQCRFS1 UBL7 UMPS UBE2H UBE2S UBE4A UPP1 UNC93B1 URM1 UBXN1 UEVLD UBP1 UIMC1 UBE2V2 UQCR10 UFM1 ATP5MK UPF3B UBAC2 URI1 ULK3 UQCRC2 UBR3 UBR5 UQCRC1 UBE4B UBAP2 UGGT2 USE1 UNC119 UPF2 UBE2J1 USP22 USP3 USP1 UQCRH UNC119B UBTF URGCP USP28 UBXN7 UHRF1 USP10 UNC45A UBXN4 UBR4 UBE2M USP16 UBAP2L USP34 UFL1 UBE2R2 UBLCP1 UCHL3 UNC13D UBR1 UBE2C UBR7 UBE2E1 UBE2L3 UBXN6 USO1 UBE2Z UBE2G2 UBL5 UBE2E3 UCKL1 UQCRB UBIAD1 UBFD1 USF1 USP14 UROS UBQLN2 UFD1 UBL4A UFC1 USP25 UBE2G1 UPF1 UBE2A BLTP3A UCHL5 UGP2 UBE2B UBE2Q1 UBR2 UBE2N

Column: jvi.01535-25-s0002.pdf-45-USP36
Genes (117): VCL WASHC1 VDAC1 VPS18 VPS51 UTP18 WBP11 VRK1 WDR46 WDR4 VPS36 VKORC1L1 WARS1 UXT UTP15 WDR6 VPS25 WDR74 WDR33 CFAP251 WDR3 VPS33A VKORC1 WDR7 VDAC2 WAPL VPS28 USP47 WDHD1 UTP3 WDR45B WDR45 VPS35 VPS37B VPS4A VPS37C WDR44 VARS1 VCPIP1 VPS39 WARS2 WDR48 VTI1B VRK2 VAMP2 WDR55 VPS13C WBP4 VAPA USP8 WDR12 WDR62 WDR11 WDR1 VPS13A VDAC3 UTP11 WASF2 VCP USP5 UTP23 VPS33B WDR26 WDR5 USP48 BUD23 VPS4B VIM USP9X VAPB VAMP3 VTN WDR18 VPS16 SKIC8 VASP VPS52 VEZF1 VBP1 UTP20 VHL USP39 VPS26B VPS45 VPS29 WASL USP4 WDR13 USP7 WDR75 WDR35 INTS14 WBP2 WDR36 VAV2 WAC VPS53 VMP1 VANGL1 VPS11 VMA21 VPS26A VAT1 WDR70 VWA3B VAMP8 WDR41 DCAF1 VTA1 RCC1L WDR43 VPS37A UTP6 VAMP7 VAC14 VWA8 UTP14A

Column: jvi.01535-25-s0002.pdf-46-WDR77
Genes (117): ZBTB7A ZBED1 ZBTB35 WDR89 ZFP91 XXYLT1 NSD3 ZFAND6 ZPR1 YAP1 YWHAQ XRCC6 ZC3H15 ZGPAT ZCRB1 YWHAB MAP3K20 ZNF280C ZCCHC10 ZMYM4 WTAP ZC3HC1 XPO1 ZCCHC8 ZC3H13 YKT6 ZMYM2 ZC3H7B XPOT ZC3H4 YWHAG ZFYVE19 WIPF2 YLPM1 ZMAT2 XPR1 XPA XRCC5 WRNIP1 YRDC ZC3H8 ZBTB7B WIZ WIPI2 XRCC4 WRAP53 YIPF6 ZFYVE16 WNK1 ZNF207 XIAP WFS1 ZC3HAV1L XPNPEP1 WDR81 XAB2 PYM1 YIPF5 YTHDC1 XPNPEP3 YEATS4 ZFPL1 ZC3H18 ZC3H11A YTHDF1 YME1L1 YTHDF3 XPO6 ZC3H14 ZFAND1 ZMPSTE24 YOD1 XPO5 ZFYVE1 XPO7 ZNF148 ZFP36L2 YIF1A YIPF2 ZDHHC20 YTHDF2 YBX1 YBX3 NELFA TSLIG1 YY1 XPO4 WWC1 WDR82 YWHAH TUT4 XRN2 WLS ZMYM1 YES1 ZDHHC5 YIPF3 YWHAE XRCC1 ZFC3H1 XPC YARS2 XRN1 ZFR NSD2 YARS1 XYLB ZNF277 ZER1 ZHX1 YTHDC2 YBEY ZC3HAV1 ZC3H7A PTGR3 YWHAZ ZMYM3

Column: jvi.01535-25-s0002.pdf-47-ZNF281
Genes (30): ZNHIT6 ZNF622 ZWILCH ZNHIT2 POLR1H ZW10 ZNF638 ZYX ZNF687 ZNF787 ZNF609 ZBTB21 ZWINT ZNF592 ZNF593 ZNF668 ZZEF1 ZNF598 ZNHIT3 ZRANB2 ZNF512B ZNFX1 ZNF384 ZNF740 ZYG11B ZNF428 NOAZFP ZNF512 ZNF830 ZNF326

Column: jvi.01535-25-s0003.pdf-0-Gene_Name
Genes (92): ADAR ZNF326 RAC2 SCLY ARPC5L GTF2I NEDD8 LTF MYH10 UBA52 SEPTIN14 YIF1B U2AF1 NIPSNAP1 RPL30 SNU13 DEFA1 ZNF541 VARS1 DNAH10 DNAJA1 PPA1 RTN3 GRPEL1 JCHAIN PPIB LRRC10B KRT18 EIF2A MRTFB CBLN4 TRIM4 H2BC26 PSPC1 EWSR1 EFTUD2 RPN2 PSME3 MAD2L1 SERPINB6 TALDO1 MLKL OLA1 HAT1 NUFIP2 PDCD6IP CISD2 PDIA4 RPL23A PSMA1 SAFB CDSN TRMT112 RPSA2 CILP HADHB ABCE1 GFPT1 AK2 RPS24 DDX46 CAPZB MAP1LC3B2 ICE1 PRPF8 DMBT1 TCP11L2 ACTR2 RBBP7 NSUN2 SKP1 CHD5 CMPK1 ARID4A ARPC4 DDB1 PRPS2 KRT8 LGALS7 EIF5B CDK9 IDH2 GPR37 PKD2L2 TCHH SRSF2 SPRR2G HNRNPL SLIRP AHCYL2 ATAD3A TWF1
